Paper: PMC4231188
Gene lists read by software from the paper's tables and supplementary files (Rummagene). Names were converted to human gene symbols, whatever the organism studied; row order is not kept.

Column: 40001_2014_Article_57.nxml--Unnamed_0
Caption: The results of miRNA and TF enrichment analysis are listed in Table **2**  Transcription factors and microRNAs (miRNAs) enriched with target differentially expressed genes (DEGs)MicroRNAmiR-30c-5p (and other miRNAs w/seed GUAAACA)miR-125b-5p (and other miRNAs w/seed CCCUGAG)Transcription factorsMEF2CGATA1SRFNUPR1ATF4RELAGLI2
Genes (7): RELA GLI2 NUPR1 ATF4 SRF MEF2C GATA1
